Paper: PMC11062707
Source: Rummagene, which extracts columns of genes from supplementary tables. Genes are given as human symbols even where the study used another organism, and not in the table's order.

Column: medi-103-e38021-s001.xlsx-Sheet1-Unnamed_1
Genes (568): DEDD2, MAPK9, DAB2IP, DCC, DDX3X, POU4F1, CD27, CRH, CASP10, NOS3, STX4, TNFSF12, CD5, EIF2AK3, IFI27, FSTL1, PPP3R1, BAX, HERPUD1, OPA1, MYBBP1A, DNAJA1, PDIA3, JUN, TMEM161A, FAF1, CD28, PRODH, PRKCD, RBCK1, NOG, IFNG, EPO, LGALS3, DNM1L, BAK1, STK4, PARP1, YWHAG, HIPK1, SLC35F6, SFRP2, DDX47, CRADD, FBH1, SGPP1, MPV17L, HRAS, INHBB, PIDD1, MNT, LCK, NLE1, S100A8, NANOS3, SERPINE1, TP53, SEPTIN4, EYA4, HSPA1A, PDCD10, MSX1, PTTG1IP, DDIT4, IL19, PIAS4, APPL1, HINT1, ATF4, JAK2, UBB, PARP2, TPD52L1, AR, TFDP2, TYROBP, PLAUR, GCLM, CD44, DIDO1, PPP3CC, HSPA1B, PIH1D1, TNF, WWOX, INCA1, ACAA2, TNFRSF10C, TRIM39, CD74, PRELID1, SFPQ, PDX1, SCN2A, RHOT1, CTH, PRKN, CFLAR, EYA3, SNAI1, CUL3, BLOC1S2, EDA2R, FZD9, DIABLO, NMT1, TOPORS, RNF34, MAPK8, LY96, TRAF7, GATA4, DAP3, EPHA2, CX3CR1, PAK2, DAPK2, KITLG, HTRA2, RNF186, PARK7, BRCA1, UMOD, TAF9, PDK2, DAPL1, NCK1, BCL3, TMBIM6, CSNK2A1, CTSC, PPP1R15A, TM2D1, BCL2L10, DAPK3, GSK3A, SYVN1, NOC2L, SOD1, TP73, HIPK2, GSK3B, ZSWIM2, CTTN, GHITM, TMEM109, CAV1, CDKN2D, IL33, STK3, APAF1, TERT, PTPMT1, IL6R, TNFRSF1A, TP63, ING2, SNW1, AGTR2, BDNF, PEA15, CD24, BCL2A1, RNF183, PTEN, LGALS12, GPER1, MARCHF7, MAPK8IP1, BCL2L11, PTGIS, ELL3, AKT1, NDUFA13, SRPX, TIMP3, MAZ, SHISA5, ITGAV, CHAC1, CUL2, CYLD, MAEL, TRAF1, PSMD10, SST, TCF7L2, TNFAIP3, SGPL1, TRIB3, HTT, E2F1, PML, WDR35, FADD, TP53BP2, CD38, YBX3, PRKDC, TICAM2, PPIF, CHCHD10, PDCD6, PHLDA3, BRSK2, TFDP1, IL4, PSME3, CD14, IL7, ERP29, GABARAP, E2F2, UACA, DDIAS, ZMYND11, RNF41, ICAM1, FXN, RHOT2, NUPR1, MOAP1, THBS1, CSF2, CASP5, STYXL1, TNFRSF10B, DEDD, MAPK8IP2, BNIP3, TNFRSF25, CAAP1, SMAD3, TFPT, FIGNL1, NFE2L2, DELE1, ACKR3, YWHAB, CLU, BCL2L2, GSKIP, PELI3, IL2, PINK1, MADD, CREB3, RPL26, TMC8, BCL2L12, PYCARD, BTK, CXCL12, MSH2, CASP9, EP300, CD70, BMF, CHEK2, ATP5IF1, HMOX1, CASP4, TNFRSF10A, NGFR, CASP8AP2, TLR3, ARMC10, IFI6, ATP2A3, ITM2C, GZMB, LRRK2, CYP1B1, RELA, COL2A1, MELK, CREB3L1, BOK, TRADD, DNAJC10, ITPR1, ERBB3, SRC, XBP1, GNAI3, BDKRB2, MUL1, BID, ERO1A, PRKRA, PPP2R1B, MAP3K5, STK11, NHERF1, RTL10, GSTP1, POU4F2, ERN1, DDX5, TMBIM1, MAGEA3, KRT8, RRP8, TNFSF10, PF4, NDUFS3, ATF3, TRAF2, GSDME, NOX1, FASLG, RACK1, RPS3, PTPRC, STK24, PTPN2, FYN, SIAH1, ZNF385A, TRIAP1, TICAM1, SP100, P2RX4, LTBR, WNT4, YWHAE, FAIM, S100A9, SENP1, HRK, PRDX2, IFNB1, TAF9B, SFN, HMGB2, SORT1, RFFL, NGF, DEPTOR, PDK1, PRKCA, MCL1, NONO, BECN1, SH3RF1, CDIP1, ASAH2, TGFB1, IFI16, PPM1F, CIB1, SFRP1, BAG3, NME5, CUL5, UBE4B, BAD, CUL4A, CASP8, AIFM1, MFF, PTH, HYAL2, SELENOS, PLSCR3, FGF10, BMPR1B, ABL1, ERCC6, TMEM102, EYA1, CASP3, VNN1, EYA2, RET, HIP1R, BAG5, HGF, PAK5, SIAH2, TGFBR1, FGFR3, PIK3R1, FAIM2, RIPK3, JMY, CIDEB, TRIM32, AEN, YWHAH, FIS1, P2RX7, ERN2, FHIT, IGF1, PLEKHF1, ZNF622, HDAC1, ADORA1, BMP5, CTNNA1, MAP2K5, BCL10, FGFR1, PAWR, NR4A2, SCG2, DYRK2, ITPRIP, AVP, BIK, NCK2, SERINC3, GATA1, PTPN1, CEBPB, NFATC4, HIF1A, GGCT, CSNK2A2, P4HB, RB1, CRIP1, ACVR1B, IVNS1ABP, YWHAZ, CASP2, SLC25A5, DAPK1, CCAR2, PPIA, PMAIP1, PERP, DDIT3, UBE2K, GFRAL, TIMM50, UNC5B, BBC3, TLR4, CD3E, TRAP1, CASP1, BMP4, YAP1, USP47, KDM1A, NOL3, MUC1, FGA, HNRNPK, ZNF385B, SIVA1, FEM1B, ARHGEF2, ZNF205, G0S2, IL1A, MLH1, VDAC2, PDCD5, GRINA, ITGAM, HSPB1, RIPK1, TXNDC12, ENO1, ARL6IP5, PHIP, INHBA, TGFB2, MSH6, BCAP31, BRCA2, HYOU1, ZDHHC3, TMEM117, RTKN2, FAS, USP28, KRT18, UBQLN1, AATF, SOD2, BCL2L1, MLLT11, POLB, ANXA6, BNIP3L, MKNK2, GDNF, ING5, DBH, SHH, FASTK, SSTR3, IKBKE, DAP, RAF1, HIP1, RPS27L, STRADB, CX3CL1, SIRT1, SCRT2, ZC3HC1, ITGA6, NACC2, SELENOK, CASP12, MAPK7, SNAI2, PPP1R13B, BCL2L14, AGT, PSEN1, MIF, IL12A, ATP2A1, SKIL, ATM, PCGF2, QARS1, DPF2, RPS7, ACVR1, MDM2, TNFRSF1B, TNFRSF12A, COA8, IL20RA, BAG6, PLAGL2, FGB, FGG, NBN, ARRB2, TMEM14A, IFI27L1, MMP9, RB1CC1, IL1B, GNAI2, STK25, URI1, BCLAF1, PPP1CA, SGMS1, IFI27L2, HIC1, YWHAQ, RPL11, FBXW7, GPX1, INS, NKX3-1, RPS6KB1, BCL2, PPARD, CDKN1A, CCK, PDPK1, CUL1, DAXX, TPT1, BIRC6, FAM162A, FNIP2

Column: medi-103-e38021-s001.xlsx-Sheet1-Unnamed_2
Genes (51): TP53, BAK1, NLRC4, NOD1, NLRP7, TIRAP, CASP1, CASP5, IL18, NLRP1, CHMP4C, GSDME, GZMB, PJVK, NLRP2, CHMP4B, PYCARD, GPX4, TP63, IL1A, NLRP3, CYCS, CHMP7, PRKACA, GSDMD, IL1B, CHMP3, NOD2, CASP8, SCAF11, ELANE, CASP3, GSDMB, CHMP2A, GSDMC, CHMP4A, CHMP6, CASP6, IL6, AIM2, BAX, CASP4, NLRP6, CASP9, IRF1, IRF2, CHMP2B, PLCG1, TNF, HMGB1, GSDMA

Column: medi-103-e38021-s001.xlsx-Sheet1-Unnamed_3
Genes (87): GSS, ACO1, PROM2, ACACA, KEAP1, ACSL3, GCLM, RPL8, SLC11A2, ACSL5, HMGCR, CISD1, MAP1LC3C, ACSF2, NQO1, SLC3A2, CD44, SLC7A11, GOT1, CRYAB, AKR1C1, CYBB, SAT1, PEBP1, TP53, STEAP3, ACSL6, FTMT, OTUB1, ZEB1, DPP4, NFE2L2, GPX4, SLC39A8, AKR1C3, GLS2, HSBP1, NOX1, FDFT1, FTL, HMOX1, PTGS2, ABCC1, NCOA4, CHAC1, ALOX5, PCBP1, FTH1, TF, LPCAT3, NFS1, BACH1, ALOX12, VDAC3, AKR1C2, PGD, CP, EMC2, SAT2, MT1G, AIFM2, SQLE, IREB2, GCLC, VDAC2, ACSL1, FADS2, MAP1LC3A, SLC40A1, CBS, SLC1A5, PCBP2, FANCD2, SLC39A14, ATG5, ACSL4, PRNP, HSPB1, MAP1LC3B, ATP5MC3, CARS1, PHKG2, ALOX15, G6PD, CS, ATG7, TFRC

Column: medi-103-e38021-s001.xlsx-Sheet1-Unnamed_4
Genes (365): USP10, SREBF2, MTCL3, DAPK3, LAMTOR5, UBA5, PTPN22, ATP6V1G1, ATP6V0D2, PLK3, FYCO1, CALCOCO2, TP53INP1, ATP6V1B2, HSPB1, TRIM13, RRAGD, CAPNS1, USP33, TRIB3, ATP6V0D1, TRIM22, FOXO1, RIPK2, ATG101, SPTLC1, MFSD8, VPS35, STK11, KLHL22, SNCA, TPCN2, GPR137, WASHC1, MAP3K7, HDAC6, TLK2, ATP6V0A2, SMG1, LARP1, PRKN, ATP6V1C2, NPRL2, MAPK3, MAPT, DCN, RASIP1, PIK3CB, GATA4, TOMM7, PRKAA2, IL10RA, HSPB8, FZD5, LACRT, SNRNP70, SYNPO2, CAPN1, RRAGC, RETREG1, VPS13C, MTOR, MTCL1, ATG13, UBQLN4, PIP4K2C, PINK1, CTTN, TICAM1, NUPR1, WDFY3, EXOC4, ATP6V1A, IRGM, TMEM39B, HMGB1, NOD1, ZMPSTE24, NCOA4, PIK3C3, TRIM8, ATP6V1E2, MET, UBQLN2, TMEM59, FTH1, TRIM14, AUP1, LAMP3, HTRA2, PLK2, BNIP3, KEAP1, TRIML1, UFM1, KDM4A, STUB1, MTDH, DDRGK1, STAT3, TRIM27, RNF5, TREM2, UVRAG, ATM, ATP6V0A1, RNF152, EEF1A2, TEX264, NEDD4, HSPA8, SUPT5H, SVIP, RAB7A, LAMTOR4, ATP6V0C, ATG2B, ATP6V1G2, VPS26A, LAMTOR2, TAB3, IFI16, ZC3H12A, SPTLC2, RNF41, MAPK15, SH3GLB1, CTSA, EIF4G2, PRKAG1, RUBCN, RALB, EIF4G1, ATG14, USP36, LRRK2, MTCL2, EP300, FBXL2, PIK3R2, BNIP3L, IL4, MTMR3, TRIM21, STING1, LAMP2, MCL1, SIRT2, IL10, NOD2, FTL, SQSTM1, NPC1, LAMP1, TSC1, PRKAG2, KIF25, SLC38A9, ERCC4, RAB8A, DRAM1, HSP90AA1, DRAM2, RUFY4, CASP3, OPTN, ATP6V1B1, WDR81, UBQLN1, PIK3C2A, PRKAB1, MAP1LC3B, RAB3GAP1, TP53INP2, DEPP1, ATG7, NRBP2, ATP13A2, VPS13D, LZTS1, ABL1, TRIM38, TMEM150C, DAPK2, CASP1, CLN3, DAP, MAP1LC3C, GSK3B, RPTOR, WDR41, EXOC7, GBA1, MID2, POLDIP2, VDAC1, SNX6, PYCARD, SCFD1, FLCN, TMEM150A, HMOX1, PRKAB2, SESN1, TRIM65, CDC37, EEF1A1, ATF6, CHMP4B, ATP6V1C1, UFC1, RETREG3, ATP6V0E1, MLST8, SMCR8, FOXK2, CSNK2A2, HERC1, ATP6V1D, BAG3, TBK1, TRIM6, RRAGA, PARK7, ROCK1, GAPDH, PAFAH1B2, LGALS8, HIF1A, PRKAA1, ATP6V0E2, SH3BP4, FOXO3, TP53, FBXO7, TSC2, PIP4K2B, TBC1D25, HUWE1, EXOC1, PLEKHF1, PRKAG3, HTR2B, IFNG, TRIM68, TPCN1, BMF, SEC22B, MAP1LC3A, DAPL1, MTMR9, WIPI2, UCHL1, ADRA1A, TAB2, PIK3CA, USP13, AKT1, CLU, RB1CC1, TRIML2, DAPK1, SNX32, BOK, DHRSX, TBC1D14, ATG2A, MTMR8, AMBRA1, STBD1, ATP6V1E1, LRSAM1, RHEB, GFAP, HTT, ERN1, ABL2, CLEC16A, PIM2, RAB3GAP2, EIF2AK4, TMEM150B, GOLGA2, ELAPOR1, BCL2, KLHL3, CDK5, ORMDL3, ATP6V0B, C9orf72, RMC1, LAMTOR1, SIRT1, EPM2A, FEZ1, KAT8, EXOC8, DEPDC5, SESN2, CISD2, FEZ2, ITPR1, WDR6, ATP6V1H, MEFV, MTMR4, WAC, TRIM34, KDR, PIP4K2A, GSK3A, RRAGB, PSAP, ACER2, BECN1, MFN2, SESN3, NLRP6, DDIT3, MTM1, QSOX1, KAT5, PHF23, ZKSCAN3, PRKACA, PHB2, TMEM39A, RAB39B, MAPK8, TSPO, SREBF1, HAX1, LEPR, USP30, PRKD1, HGF, MT3, ADRB2, CHMP4A, VPS26B, GPR137B, GNAI3, WDR24, LEP, SCOC, CAMKK2, TFEB, TIGAR, IKBKG, FOXK1, CDK5R1, TRIM5, SNX5, CPTP, DNM1L, BAD, LAMTOR3, UFL1, FBXW7, ULK1, PJVK, GPSM1, OSBPL7, BCL2L11, ATG5

Column: medi-103-e38021-s001.xlsx-Sheet1-Unnamed_5
Genes (94): TRADD, JAK1, CHMP4C, IFNAR1, MLKL, FASLG, AIFM1, IFNG, CYLD, BAX, FAF1, IFNAR2, IRF9, XIAP, BCL2, EIF2AK2, PPID, TRPM7, FTH1, VDAC2, STAT5B, IL33, IL1B, TRAF5, FADD, CFLAR, IFNGR1, NLRP3, FAS, TYK2, GLUD1, TNFRSF10A, IFNB1, CASP8, RNF31, SHARPIN, GLUD2, CHMP4A, BID, HSP90AA1, IFNGR2, VDAC1, PPIA, VPS4A, PARP1, JAK2, BIRC3, CAMK2B, CHMP6, TNFRSF1A, IL1A, STAT2, ALOX15, CYBB, CHMP5, STAT4, TICAM1, ZBP1, HMGB1, PLA2G4A, TNF, VDAC3, SPATA2, CAPN1, STAT3, CHMP2B, SMPD1, TNFRSF10B, BIRC2, CHMP2A, CASP1, FTL, STAT5A, CHMP4B, RBCK1, STAT6, CHMP1A, RIPK3, PGAM5, CAPN2, DNM1L, TLR3, PYCARD, TLR4, TRAF2, RIPK1, TNFAIP3, STAT1, USP21, SQSTM1, CHMP7, JAK3, TNFSF10, MAPK8

Column: medi-103-e38021-s001.xlsx-Sheet1-Unnamed_6
Genes (19): DLAT, DLST, DLD, SLC31A1, GLS, LIPT1, ATP7A, PDHB, PDHA1, NFE2L2, LIPT2, LIAS, MTF1, FDX1, CDKN2A, DBT, ATP7B, NLRP3, GCSH

Column: medi-103-e38021-s001.xlsx-Sheet1-Unnamed_7
Genes (6): MIF, HSPA1A, OGG1, AIFM1, ADPRS, RNF146

Column: medi-103-e38021-s001.xlsx-Sheet1-Unnamed_8
Genes (12): BECN1, CYBB, RHOA, UVRAG, RUBCN, ATG7, CTNNA1, MYH14, RNF146, CDC42, CDH1, ATG5

Column: medi-103-e38021-s001.xlsx-Sheet1-Unnamed_9
Genes (7): ELANE, MMP1, SLC8A1, PADI4, MPO, CAMP, MIA

Column: medi-103-e38021-s001.xlsx-Sheet1-Unnamed_10
Genes (219): GUSB, TPP1, SORL1, CLU, AP4M1, HDAC6, GALC, LAT2, VAMP7, LAMP3, AP1M1, GLA, SMPD1, CTSD, SPAG9, PLA2G3, NR4A3, TFEB, GGA3, PDPK1, PLEKHM2, STXBP1, AP3M2, AP4B1, ATP6V0D1, CTSH, MILR1, GGA2, AP1S2, CLN3, AP1S1, FOXF1, CTSO, IDUA, SPHK2, FTL, VAMP8, CLN5, NEDD4, CTSZ, SNAP23, SORT1, BORCS5, BLK, CHGA, GNPTG, AP1B1, IL13, ARSB, LAT, NCOA4, HGS, VPS33A, SLC11A1, GM2A, AP1G1, ATP6V0A1, NAPSA, BORCS6, KIT, CTSG, LAPTM5, ENTPD4, GNS, ATP6V0A4, TSLIG3A, RAC2, FGR, LAPTM4B, ARSA, CD164, MT3, BLOC1S1, CD63, SGSH, PIK3CG, MAP6, PIP4K2A, RAB7A, HPS6, AP4E1, ATP6V0B, PPT1, CD84, ASAH1, GNPTAB, LAMP2, DEF8, S100A13, NPC2, MANBA, MFSD8, CTSK, GALNS, CLTB, RAB34, ARL8B, CTNS, ATP10B, SLC17A5, ACP2, CTSB, AP3M1, CLTC, SNX4, CTSS, GATA2, CTSE, LYN, IL4, HEXA, MRGPRX2, AGA, NPC1, AP3S1, SCARB2, AP1S3, LAPTM4A, AP3B1, IL4R, ATP6V1H, ARSG, HMOX1, CTSW, M6PR, MYH9, SQSTM1, PSAPL1, ABCB9, NAGA, HGSNAT, FUCA1, IDS, SNAPIN, CLTA, ABCA2, NDEL1, RAB3A, AP1M2, RUBCNL, ATP6V0A2, CLTCL1, SLC11A2, SNX16, PLA2G15, BTK, PIP4K2B, PTGDR, UNC13D, FES, VPS33B, NAGPA, AP4S1, HEXB, CD300A, SYTL4, KXD1, TMEM106B, AP3S2, ADGRE2, LGMN, CTSA, STXBP2, CD68, PIK3C3, FTH1, LAMP1, ATP6V0D2, PLEKHM1, CPLX2, IL13RA2, NAGLU, MAN2B1, CTSF, VPS4A, CTSC, BLOC1S2, ACP5, LGALS9, TCIRG1, FER, SYK, ATP6V0C, PTGDS, FLCN, PPT2, PSAP, CTSV, DNASE2, SUMF1, AP3D1, PIP4P1, CLNK, LAMTOR1, LIPA, GLB1, PIK3CD, DNASE2B, NEU1, CTSL, GAA, GAB2, GBA1, HSPA8, CBL, HYAL1, FERRY3, MCOLN1, AP3B2, KIF1B, GCC2, ARF1, ATP6AP1, ATP13A2, MAP1LC3A, LRRK2, ZFYVE16, IGF2R, GGA1

Column: medi-103-e38021-s001.xlsx-Sheet1-Unnamed_11
Genes (6): NFKB1, CA9, RELA, IKBKB, CHUK, IKBKG

Column: medi-103-e38021-s001.xlsx-Sheet1-Unnamed_13
Genes (23): TGFB1, ELANE, CXCL8, GSDMD, PRKCZ, CTSG, AGER, PRTN3, HMGB1, NOX4, TLR2, MPO, PRKCA, NOX3, PLA2G7, MMP9, MYD88, PRKCB, CXCL1, CDK6, CSF3, NOX1, PADI4

Column: medi-103-e38021-s001.xlsx-Sheet1-Unnamed_14
Genes (34): TNF, PRF1, FOXP3, IFNG, IFNGR1, IL10, IL6, NLRP3, ATG5, CD8A, CD8B, CD4, MYD88, BAX, LY96, HSP90AA1, IL1R1, CASP1, CASP8, IL17RA, IL17A, PIK3CA, IFNA1, IL1B, HMGB1, EIF2AK3, NT5E, CALR, TLR4, PDIA3, ENTPD1, IFNB1, P2RX7, CXCR3

Column: medi-103-e38021-s001.xlsx-Sheet1-Unnamed_15
Genes (321): PPP2R2D, FADD, ANXA5, PRDX4, CASP6, CALR, SRC, CLU, SFN, BCL2, EPHB6, GLUD1, PIN1, NOTCH1, FASLG, RBL2, BAG1, MAVS, SIRPA, PLK1, YWHAZ, EDA2R, EZH2, NQO1, IL6, PLAU, RIPK1, VEGFA, CDKN1B, PDCD4, TNFRSF12A, PPP1R13B, ITGB3, MYBBP1A, XIAP, TLN1, CDKN2A, ITGA4, CDKN3, LRP1, TSG101, BNIP3L, TGFB1, ZBTB7A, CPEB2, CLDN1, ERBB2, NTRK2, HIF1A, BNIP3, RHOA, PIK3CA, CEACAM6, GRHL2, CTNNB1, PRKCI, CCN1, TNFRSF10B, PTPN1, FAS, CD36, SPINK1, SIRT3, ITGB4, AKT1, LTB4R2, RANBP9, SIK2, ITGB1, SPIB, SEMA7A, BRAF, IGF1R, PAK1, SP1, PRKACA, HMGA1, PTK2B, LTF, SDCBP, VTN, CBL, CASP3, BAX, EGF, HSP90B1, E2F1, PDGFRB, RHOB, BCL2L1, MYH9, SATB1, IGF1, CASP10, PAK4, PPP2R1A, FASN, GLO1, HGF, SESN1, ITGAV, BIRC3, CTNND1, PPP2CA, PBK, KDM3A, CDH3, SESN2, CCND1, PLAUR, PYCARD, NOTCH3, CDH1, ITPRIP, CHEK2, BST2, KRAS, MAPK3, TLE5, CFLAR, ABL1, DAPK2, MAPK8, PIK3R1, LAMA3, BDNF, MAPK11, CXCL12, CD24, MGAT5, CDK11B, ETV4, CD63, IQGAP1, EEF1A1, ITGA6, MTA1, BCL2L11, PTGS2, CCAR2, IL17A, RHOG, CASP9, MYC, ELANE, ZEB1, PLAT, MSLN, BCL2L15, PPP2R5A, RAD9A, CYCS, HTRA1, RAC1, TRAF2, CXCR4, TCF7L2, BMF, TNFRSF1A, ZEB2, CD44, CCN2, THBS1, IFI27, PDK4, MMP13, PTK6, MAPK1, PARP1, BID, INHBB, FGF2, BRCA2, PTHLH, HMOX1, NRAS, CSPG4, CDKN1A, LMO3, MUC1, ANGPTL2, PIK3R3, IL1RAP, LPAR1, EGFR, MDM2, MMP11, ROCK1, TP53, CPT1A, EDIL3, CDK11A, NAT1, SKP2, BIRC5, CDH2, CEACAM1, PRKCQ, CEACAM3, ILK, DOCK1, MNX1, CEMIP, PTEN, BCAR1, NTRK1, PDGFB, AFP, CAV1, CXCL8, SERPINA1, PTRH2, NOX4, ITGA2, MMP9, ZNF32, CCN6, LGALS3, MEGF11, VPS37A, SIRT1, CD151, TLE1, LAMC2, AR, EPHA2, SOD2, MAP2K1, DAP3, TWIST1, TPM1, ANGPTL4, CCDC178, DAPK1, ABHD4, CTTN, ITGA5, S100A4, ARHGEF7, OLFM3, ATF4, EIF2AK3, ITGA8, COL4A2, TIMP1, HAVCR2, MYO5A, ZNF304, CSNK2A1, SESN3, FN1, MET, PRKCA, AKT2, PIK3R2, LGALS1, BAK1, HK2, PTPN11, PAK2, RAF1, STK11, TRIM31, STAT3, KL, ITGA3, COL13A1, MTOR, TNFSF10, RPS6KB1, GLI2, TLR3, APOBEC3G, CRYAB, YAP1, PPARG, SNAI2, PIK3CG, PIK3CB, CEBPB, AKT3, SLC2A1, BAD, HRC, PHLDA2, MTDH, PPP2R2A, BRMS1, ELK1, HRAS, UBE2C, NFE2L2, BSG, ANKRD13C, MMP2, PTK2, CEACAM5, RB1, SMAD4, SIK1, TUBB3, SHC1, CDCP1, PRP4K, EEF2K, GDF2, KDR, PLG, LATS1, BMP6, CASP8, LAMB3, KLF12, MCL1, NTF3, PAK3, HMCN1, CCR7, ADCY10, RELA, ABHD2

Column: medi-103-e38021-s001.xlsx-Sheet1-Unnamed_16
Genes (65): NT5C, TAAR9, UQCRC1, EIF2S1, MAPK1, CASP3, PRKACG, HSPB8, MAPK14, RYR2, PDCD6IP, INSRR, TNK2, RNF181, ATP23, SSTR3, SSTR5, G6PC2, PRAG1, HSPA5, USP10, CAMK2B, ADGRG1, MARK4, PDCD5, CSF1, UBE2U, MAPK8, HACD2, MAP2K2, CASP9, MKNK2, GPR15, AKT1, DDIT3, IGF1R, PLPP2, GPR153, MCU, TP53, CASP7, DSTYK, RGR, ATF6, RYR1, NFKB1, CFD, CTDSP2, PPP3CA, TAAR5, XBP1, CDKN3, CDK4, LCK, ERN1, TNFRSF19, CASP4, PI4KB, LPAR1, PRKAG3, PHB1, CCR4, PEBP1, MYLK, ITPR3

Column: medi-103-e38021-s001.xlsx-Sheet1-Unnamed_17
Genes (7): ARF6, PFKFB3, GIT1, RAC1, CSNK2A1, MET, MTOR

Column: medi-103-e38021-s001.xlsx-Sheet1-Unnamed_18
Genes (23): MRTFA, MCOLN1, ROCK1, CTTN, MAP1LC3A, LPAR2, MTUS2, CXCL8, TP53, FOXO1, KIF2C, EZR, RHOA, CTNNA1, MTOR, PTK2, PCK2, PIKFYVE, TNFSF10, GZMB, DIAPH1, AURKA, AR

Column: medi-103-e38021-s001.xlsx-Sheet1-Unnamed_19
Genes (16): FLNB, MYL6, MYH10, ACTN4, DECR1, ACTB, CAPZB, INF2, FLNA, SLC7A11, PDLIM1, TLN1, DSTN, CD2AP, MYH9, IQGAP1

Column: medi-103-e38021-s002.xlsx-Sheet1-Unnamed_5
Genes (367): BDKRB2, ATG2A, TNFSF12, GSS, PINK1, CXCL8, TERT, LTBR, SLC11A2, RAC2, EIF2S1, NPRL2, SORL1, ENTPD1, STBD1, PML, BAX, BORCS6, KITLG, RAF1, AIFM2, P2RX4, ATP13A2, LGALS8, PDGFRB, TRIB3, CDIP1, IDUA, SLC17A5, PTGS2, OGG1, GNPTG, NAT1, SOD1, CUL1, ATG13, FOXF1, SRPX, AMBRA1, LARP1, MANBA, DHRSX, GLUD2, DAPL1, RETREG1, YWHAZ, CTSC, NEDD4, ACSL1, TSC2, AIFM1, DDIAS, CTSH, ATP5MC3, MMP13, HMGB2, ZC3HC1, SERINC3, HTR2B, AURKA, AP1S3, IFNAR1, PAWR, EMC2, SDCBP, CHEK2, GUSB, LYN, KIF25, CASP3, TRAF5, PRDX4, PRKCD, PDK1, PRELID1, NFATC4, AUP1, PSEN1, SIRT2, TNFRSF19, PTPN1, CBS, EYA4, AP1S1, FLCN, MTMR8, ATP6V0A2, MOAP1, ABCC1, ITGA6, PTPN11, HYAL1, LIPA, NTF3, CSF3, GSDMC, TWIST1, CEBPB, PPIA, ABL2, CTH, MCL1, CDKN3, ATP6V1E1, STEAP3, UBQLN4, PLK1, HMOX1, SGPL1, GNAI2, ERN2, HIP1R, LGALS3, ACSL6, TRIML2, COL4A2, GSTP1, G0S2, USP28, NOX4, ACTB, ITGB3, PTK2, KIT, FBXO7, SHISA5, MMP9, ACKR3, PLA2G15, DLST, HSP90AA1, TRIM6, NHERF1, PPP3CA, BAG1, CDK11B, ACSL3, YWHAE, ACSF2, VEGFA, NLRP7, FYCO1, BIRC5, SNAPIN, SIRT3, ATP6V1G2, EIF2AK3, IL2, CTDSP2, CXCL1, CYCS, ITGA5, FN1, LAMTOR2, STING1, ERO1A, CTTN, MELK, TCIRG1, SLC35F6, PARP2, SUPT5H, MYH14, ACACA, UBE2C, TFDP2, ARF1, PTRH2, STAT5A, LY96, DNAJC10, NDUFS3, PRKDC, DYRK2, YWHAQ, CASP6, HACD2, LAPTM4A, INHBB, CPTP, TRIM65, ACP5, SLC1A5, TIMP3, ATP6V1C1, IFNAR2, NGF, TBK1, CIB1, MAP1LC3C, RHEB, MARK4, DLD, UFM1, NOX1, LPAR1, NLRP6, ATF3, HSP90B1, SYTL4, PF4, ATM, MMP2, CEACAM5, RTKN2, UBE2K, CSNK2A2, PIK3C2A, CHMP2A, VDAC1, LGALS1, KAT8, PHB1, UCHL1, DDIT3, NOTCH3, NT5E, HIP1, MAP2K1, EEF1A2, IKBKE, ATP6V1G1, DAP, NDEL1, HYAL2, MMP11, SLC39A14, MAP6, MAPK8IP1, EZR, CSNK2A1, BMPR1B, PEA15, GOT1, PHLDA2, YWHAG, DDRGK1, GSDMD, ARHGEF7, LAPTM4B, SQLE, MMP1, CD44, SLC39A8, IL6, RYR1, CDK5R1, TFDP1, HTRA1, TUBB3, SHARPIN, SATB1, PDIA3, FEZ1, ATP23, WDR6, NQO1, STK3, PSME3, MCU, PGAM5, GPSM1, PPIF, ADGRG1, ATF6, TRAP1, S100A4, PYCARD, RAB7A, PDLIM1, CHAC1, PIM2, FDFT1, MTDH, ALOX12, EIF4G1, GNPTAB, HAX1, SNX16, CEMIP, MET, SCFD1, GLB1, PDK2, HIC1, FHIT, SLC38A9, GLI2, S100A13, BID, IQGAP1, SIAH2, STRADB, CISD2, ARF6, SMPD1, XBP1, AP1M1, CBL, MYL6, BRCA2, TNFRSF1A, BCL3, GLUD1, ERBB3, CTNNB1, EZH2, TMBIM6, SELENOS, HEXB, TMEM161A, CDH1, CTSF, TRIM13, DLAT, TP53INP2, SHC1, TFRC, TRIM8, RAB34, MSX1, RHOB, PIK3R2, HSPA5, DPF2, ZDHHC3, CHMP6, BACH1, MPV17L, NBN, TSLIG3A, HMGCR, PBK, DNAJA1, MAN2B1, PRNP, GPR153, ANGPTL4, CAMKK2, ATP6V1H, PSAP, RAB3GAP2, SUMF1, TNK2, YWHAB, KIF2C, PELI3, PPARD, ZEB1, GLA, FGFR1, MFF, ATG7, PTHLH, ITM2C, SIRPA, SERPINE1, BLOC1S2, PRKCA, GHITM, PDHA1, QARS1, UFC1, ADRB2, GRINA, MGAT5, NACC2
